Gene lists read by software from the paper's tables and supplementary files (Rummagene). Names were converted to human gene symbols, whatever the organism studied; row order is not kept.

Genes (130): CDKN1B MGAT2 CD300A SLC45A3 PIK3CD SLC7A11 PIK3C2B JUP YES1 MDFI IRF1 FSCN1 SPTBN2 GPX1 SLIT2 WT1 MARCKSL1 PLPP3 NEGR1 FAM171A1 ARC IGFBP4 AIF1L LMO2 SLA HDAC7 DUSP6 CKAP2L CAPN2 CTTN SLC20A1 MTSS1 PTK2 TET1 CLEC4E BIN1 GATA2 COL6A3 TRIM47 CEBPA TRIM8 LIMS1 NIBAN2 ACOT7 ICOSLG ABHD4 FKBP9 FLT3 KLF2 GNG2 CCND1 TERT RUVBL1 DLG5 NOTCH2 GALNTL6 RHOB SHANK3 PIK3R1 PLEKHA5 LAPTM5 PFKP CD34 UBE2L6 PRKCH TSPAN9 CAPN1 ST18 ITGA9 VASH2 GRAP ZFP36L1 UBASH3B SH2B3 B3GALNT1 ATP8B2 SYK ARHGEF12 CIITA GPRC5C ARHGEF3 TRAP1 SDC1 SH3TC2 VAV3 IL1B CEBPB SNED1 INO80C ERG CCND2 LAT2 VWA1 DMWD SLC2A3 ID1 KIT JUN SKP2 ELN LSM14B PTGIR CD19 TCF3 SREBF1 RUNX1 ISYNA1 ELK3 SLCO4A1 DUSP4 PDCL3 PAX5 RCBTB2 IGFBP7 TMCC2 CD79B CABLES1 CPNE2 MMP28 RAB27B PAG1 CAPNS1 JCAD MYC EGFL7 SVOPL IRF8 CBL OLFML2A ITM2A
Column: mmc2.xlsx-Table_S1-Table_S1_RNAi_library_shRNA_sequences_Related_to_Figure_1
Caption: Pontin, and CAPN1, yielded a lentiviral library of 374 shRNA constructs targeting 133 genes (**Table S1**)  Table S1. RNAi Library shRNA Sequences, Related to Figure 1

Genes (8): CCND1 CCNE2 CCND3 CCND2 CDK6 GAPDH CDK4 CCNE1
Column: mmc6.xlsx-Table_S5-Table_S5_qPCR_primer_sequences_Related_to_STAR_methods
Caption: qPCR primer sequences, see **Table S5**  Table S5. qPCR Primer Sequences, Related to STAR Methods

Paper: PMC6179967
